Paper: PMC8899217
Source: Rummagene, which extracts columns of genes from supplementary tables. Genes are given as human symbols even where the study used another organism, and not in the table's order.

Column: Table2.DOCX-0-Gene_names
Caption: Click here for additional data file
Genes (26): NFKB1, RORA, NOS3, NR1I2, NTM, SLC30A8, PRKG2, PIAS1, OTOP3, RUNX1, SLCO1B3, PINLYP, SLCO1B1, PPARG, PDCD1, PIAS2, PDCD1LG2, MMP1, NKAIN3, TLR2, PRKDC, SLC2A9, RUNX2, RPTOR, MMP10, NR3C1
